Gene lists read by software from the paper's tables and supplementary files (Rummagene). Names were converted to human gene symbols, whatever the organism studied; row order is not kept.

Genes (14): APOE, CD40LG, CLN3, ERCC3, G6PC1, HBB, HPRT1, L1CAM, MLYCD, MPO, SALL1, SOD1, TPMT, UGT1A1
Column: mv-v16-2253.nxml--Gene
Caption: 3′ UTR has not been reported in human disease genes to date (summery in **Table 1**)  Activation of aberrant 3′ splice sites in terminal introns/exonsCLN3G6PCHPRT1HPRT2HPRT3CD40LGUGT1A1APOEERCC3HBBL1CAMMLYCDMPOSALL1SOD1TPMT

Paper: PMC2994330
